Paper: PMC12722334
Source: Rummagene, which extracts columns of genes from supplementary tables. Genes are given as human symbols even where the study used another organism, and not in the table's order.

Column: 10753_2025_Article_2308.nxml-Table_2-Gene
Genes (7): NLRP3 NQO1 GPX4 MT-CO2 IL6 HMOX1 GCLC
